Gene lists read by software from the paper's tables and supplementary files (Rummagene). Names were converted to human gene symbols, whatever the organism studied; row order is not kept.

Genes (731): ATF3 FOSB SERPINE1 DHRS9 PCDHGB3 GJA4 STAT4 NFKB2 HSPA1L ADAMTS7 SYNDIG1L PRIMA1 SYT5 NT5DC2 TG MTHFD2 TUBA1A PCP4 POSTN CYP27A1 FBN3 NUDT11 MS4A6A IGF2BP2 CDC42EP1 S100A13 CASP4 RTN4RL1 GPNMB BMP5 SCIN CCL2 NGFR CMTM5 TENT5C NEUROD6 S1PR5 GPR88 GRAMD2A MYCN HTR5A NUPR1 GBP3 TUBB ITPKA DCAF4L1 PCDHA2 EVI2A FNBP1L POLR2I PCDHGB4 MN1 DMKN CLDN1 DIRAS2 CAMK2A SIAH3 KCNS1 SDK1 VCAM1 TNFRSF10A ZIC1 IFITM1 KLHL14 GBP1 TOP2A TRIM73 HRH3 C1QL3 ST8SIA5 CASP1 PLAUR PDK4 FA2H PLA1A IRF1 PRCD SERTM1 GLDN HBA2 CABP1 IL17RD BAG3 NR4A1 SNAI2 SRRM4 PXDN TUBB2A RPE65 DOK5 APOL4 NPTX1 CCDC184 APOD EZH2 KIF1C GABRE TAFA1 NPNT RGS16 DBNDD2 GRP DDN DDO HBB PARVG STX1A TNFAIP3 TAFA4 PHF24 SLC38A11 SCN1B EFNA2 CHRM1 PDE2A SEMA3B SST C3orf80 SLC16A6 CCR1 GSN MYH11 SOX4 BACH2 FGD3 CSMD2 GPC2 MPPED1 ABI3 CD180 PAPPA2 PNLDC1 ARHGEF16 AKAP5 ARL10 DLEC1 GJC2 GLRA2 ST14 XAF1 ROS1 CARNS1 ANKRD34B SERPINH1 GRIK3 PDYN YBX1 FBLIM1 SLC52A3 TNFAIP2 RAB15 MYH7 SLC35D2 MAFF TUBB2B QDPR TNFRSF10D PNPLA3 PAQR6 HLA-DPA1 CREG2 RHOG COL26A1 MKI67 ICOSLG RIMBP2 PLPPR3 IFITM2 LAMC2 PRSS12 TPD52L1 DEPP1 DNAJA4 AQP5 ARX GJB1 TP53INP2 PCDHGB7 TMEM125 PDLIM1 CYB5R2 ICAM5 MLKL DRD2 KCTD16 MEX3A SLC6A4 DNAH3 TPH1 GIMAP7 BCAS1 GPRIN3 H1-2 COL3A1 PCDH11X RASGRP3 DRAXIN LPAR2 SCARA5 ENC1 LRRC63 ROM1 KIF21B CD74 CBLN3 CNDP1 LDB3 SEPTIN4 CLDN9 FCGR3A ISLR2 C7 NPAS4 NFATC2 ATP6V0A4 XKR7 GEM CD163 FAM241A LDLRAP1 TMEM130 SPP1 FABP7 RXRG TMC6 FAT4 GRIP1 CLMN CHD5 CARD11 PRLR SYN2 HLA-F PIR GDA COL14A1 NTSR1 CLEC1A RAB3A SLC2A4 HPR STC2 MOBP SYT7 GABBR2 RHPN2 RNF122 CFAP100 SOD3 LNX1 CHGA UNC13A WNT9A PVALB PTPRN CRABP2 HMOX1 MYO16 SYT1 PLP1 SUSD2 MEX3B SPI1 PLAAT3 DPYSL5 EPCAM WWTR1 ADAMTS9 SLCO1A2 COL13A1 CFAP157 GABRA5 CA12 TMEM176B STXBP2 ISG20 PPP1R14A RBM47 HAPLN2 IFIT1 NKX6-2 CACNG8 PCDHA4 CCDC40 ADAM11 ADAM28 PRKAR1B GPR4 HERC5 NWD2 DLX2 VGF EEF1A2 CELF5 HILPDA RPRM TBX18 EDNRB TNFRSF12A PCDHA12 KCNH3 PCDHGA11 C10orf90 SLCO4A1 TRIM67 ANKRD18A COL9A2 CNTNAP3 CERCAM GPR132 PNMA3 WFIKKN2 ATAT1 G0S2 RGS4 C5AR1 TNC ADM MMP24 SOX12 TNFSF9 PLLP S100A11 SCN3B GPR26 ELOVL7 L1CAM FOXO6 ABCA4 VAMP1 GSG1 KLHDC8A C4orf50 MOG SLA CRMP1 PPP1R1B RRAD SYN1 ENPP6 PHYHIP SLC5A11 TLR5 TIMP1 IFI16 FYB2 MAPK15 SERPINF1 TMIE S100A1 SAMD11 HLA-DMA EMILIN3 MYO3B TMEM235 ST8SIA2 IL15RA TRIM71 PROKR2 CRYM HSPH1 TRH TM4SF1 HSPE1 H2AC11 MCUB MBP EDN1 CELF4 CCBE1 LINGO3 GJC1 CAMK1G IGFBPL1 TRIM59 DNAH10 BHLHE22 RGS1 TJP3 RDH10 AQP3 CHI3L1 SRGAP1 IMPG2 CH25H PNP STMN2 RGS14 SLC16A12 ZC3H12A ULBP1 CSRP2 LRP2 SCGN H2AC6 BHMT2 MX2 IL18 LRFN2 CBX2 IL4R PLD1 MEF2C SMIM43 HLA-DRB1 SAMD9 GABRA1 CLSTN3 TMEM144 ATP1A3 HAS2 TMEM63A THOC6 IGDCC4 TGFBI RUNX1 NR0B1 FCGR1A CRYBB1 TMSB15B ADGRL4 SLN HCN3 GPRIN2 CUX2 FPR1 EFHD1 FGFBP3 PLPPR4 BEX5 SLC17A7 DLX1 SOWAHB FBN2 FZD2 HSPB1 FOS BEST1 TRIM58 CD44 UNC5A EVI2B SV2B C2orf80 RGL3 GADD45B APOC1 PCDHGC4 CCKBR NINJ2 ISLR PTCHD4 SH3RF2 NKIRAS2 FXYD3 CD14 TNNT2 IL32 CRACD SOX11 IL1R1 STYK1 RGCC SCN2A STEAP4 EYA1 STC1 FCER1G S100A9 NECAB1 STK32B BST2 GALNT9 SCN9A VSNL1 SOWAHC S100B PLEKHF1 ACSL5 ADGRG2 DNAH17 CHORDC1 MARCHF4 CRYAB SYT4 PIK3AP1 SLC11A1 MGAM PRKCG TRIP10 CYP26A1 IQGAP2 MYL3 LHPP FREM3 MS4A7 FOXM1 HPN STAC N4BP2 FGF12 SYP LPAR1 JPT1 CFAP65 KCNV1 PCDHAC1 NQO1 ISG15 ALDH1A1 MAL PACSIN1 ICAM1 DNAJB1 HHATL SAMSN1 KLK6 ADAMTS1 RNASE1 TMEM176A CDH3 MNDA CLEC2B TSPAN15 NEUROD2 PCSK2 TCF7L2 HSPA1B CNR1 ZNF300 TMC5 CELF3 SP100 HLA-DPB1 IGSF3 SLC1A5 VASH2 PCDHA7 SHISA6 DLX5 CPXM1 KCNC2 RAB3B ZFP36 PADI2 SRPX2 PTER INSM1 NAT16 ANLN PDPN GNG11 SCUBE1 DCHS1 IFI6 SNAP25 CLIC1 MGP PLEKHB1 CNGB3 PGM2L1 DNAH11 GIMAP4 TSPAN18 FERMT3 F5 ANO2 CLCF1 LDAF1 PCDHGB6 RBM20 KLHL1 IFIT3 ANGPT2 SOSTDC1 ERMN ELOVL1 KCNJ6 PENK MYRF PNOC PALM3 SCRT2 CDK2 CCN1 MBOAT1 C11orf96 SULT4A1 MT2A CD93 TUBB3 IGF2 MCHR1 LOXL1 GPR6 MDGA1 CBLN4 HCN1 WNT2 GPR161 HYAL2 CDH9 LSM11 IL1B PI16 PAFAH1B3 GPRIN1 DOK6 SP9 OLFM1 GABRA6 STK31 TMEM151B CD300A PLIN2 KCNG3 IGF1 IFI44L VAV2 PRSS35 CACNB3 PCDHA3 SOCS3 CHRM3 HSPA6 LRRC55 CASZ1 KCNQ2 ENPP2 EGR1 EGR2 SP140L HAVCR2 MAL2 FNDC1 NRN1 BSN VSTM2L ABI3BP HSPA1A RAP1GAP2 TMEM273 CCK THBD EMP1 COL17A1 PLEKHG2 CLMP SPTBN2 CDKN1A SERPINA3 GINS2 THBS1 FAM163B LPAR6 SLC29A4 CXADR ADAMTSL1 ANGPTL4 NEFH FAT2 C1orf115 EMP3 VANGL2 LRRC32 CAPN3 HCK HLX DPYSL3 DNM1 CDH22 DOK7 NEFM PROS1 SVOP SLC39A12 ATOH8 TREM2 PTPN6 EPN3 CACNG3 HLA-DRA WEE1 SLC6A7 SYT13 PTGS2 SNCB LINGO1 TEKT3 NNAT SYT2 WNT4 MAST1 ASXL3 RAB27B FKBP5 EFCAB12 OGN EPHA1 PLCXD2 CDK18 TLR4 SDS BSPRY LRRC10B MEIS3 NPM2 RAC3 INHBA DCX ARC MMP14 LHX6 PMP2 FCGR2A F2R EPHX4 JUP DACT1 EFNA1 NPTXR SLC10A1 PCDHGA10 EYA4 RGS9 HIC1 PAIP2B COL6A3 PKN3 GABRA3 TF
Column: mmc2.xlsx-Table_S3-ENSG_id
Caption: Supplementary data 2

Genes (744): SLC6A7 DLEC1 NPNT PLIN2 CACNB3 IL15RA FYB2 PCDHA7 FAM163B CMTM5 NPM2 CCR1 TSPAN15 RGL3 CFAP157 FZD2 MYL3 SLC52A3 L1CAM SLN FA2H SAMD11 LNX1 PAIP2B ATP6V0A4 KCNC2 SCIN PIR LRRC63 SYT1 RAB3A CDC42EP1 RGS4 GPRIN2 WEE1 COL9A2 NT5DC2 DNAH17 ISG15 DMKN MARCHF4 GADD45B NKX6-2 KLHL1 PCDHGA11 CLIC1 CRACD NECAB1 EDN1 GALNT9 ARL10 CLMP DIRAS2 ST8SIA2 GLRA2 NUPR1 PLAUR ICAM5 PKN3 STYK1 SCGN HPN NFKB2 POLR2I TMEM273 SERTM1 WNT2 PCDHGB6 MBOAT1 DDN AKAP5 C4orf50 CRABP2 MAST1 MLKL PENK LSM11 CLDN1 TMEM235 ZC3H12A KLHDC8A STAC SLC17A7 PLCXD2 DOK5 FREM3 EFNA2 ST14 FOS FKBP5 MAFF FGFBP3 EVI2A ELOVL7 GRAMD2A HAPLN2 TRIM67 OGN CARD11 MYO16 TNFSF9 FAT2 PRSS35 PDK4 CCBE1 CYP27A1 COL14A1 CDK18 RGS14 C7 KIF21B ARHGEF16 GINS2 RNF122 HERC5 VSTM2L FOXM1 ACSL5 H2AC6 CCN1 TAFA1 TMEM63A DLX1 GSN IQGAP2 SOX12 GPIHBP1 VAMP1 GRP SV2B TEKT3 PDE2A PTGS2 EMP3 CLDN9 IL32 FCGBP HIC1 TOP2A PTPN6 PAQR6 FCGR1A IFITM1 CELF3 BSN TLR4 INSM1 CFAP100 SLC38A11 PAFAH1B3 SYN2 RHPN2 ATP1A3 DOK7 FCGR2A TUBB2B SCUBE1 SCARA5 GDA RBP3 CNGB3 H2AC11 DHRS9 SLCO1A2 SRGAP1 TMEM125 ANGPTL4 SNAP25 TNNT2 HILPDA DNM1 CABP1 PRKAR1B CBX2 MEIS3 CELF4 STAT4 GRIK3 TBX18 MEX3B PROS1 PCDHA3 GLDN CD44 TNC TNFAIP2 JPT1 ABI3 LRP2 FBN2 C1orf115 SERPINE1 PI16 SIAH3 CLMN TSPAN18 CD163 PADI2 QDPR SOD2 PCDHGC4 FOXO6 IL17RD RGS9 CASP4 RXRG IFIT3 HMOX1 TUBB2A APOD NEFL WNT4 BCAS1 WFIKKN2 GEM NNAT ADAMTS1 ROS1 BACH2 MMP14 GIMAP7 SYN1 HPR MAL ATOH8 SERPINH1 WWTR1 VASH2 GSG1 SLC10A1 SST PCSK2 TNFRSF10D CHI3L1 PLEKHF1 CLEC2B PLAAT3 GBP3 SMIM43 FGF12 ISG20 FGD3 APOC1 FPR1 KCNH3 LHPP CA12 TPH1 GPR6 TNFRSF10A CELF5 KIF1C MAPK15 CNDP1 RAB15 GPR132 S100B TF EGR2 SP140L PLPPR3 ALDH1A1 GABRE GPRIN3 SP100 ADGRG2 RDH10 MGAM SOWAHB NWD2 HSPA1A TRIM73 WNT9A MPPED1 ZIC1 STK31 TPD52L1 ROM1 LDB3 RBM47 HBB FNBP1L HBA2 EFHD1 FBLIM1 SUSD2 INHBA PNLDC1 NEFM HSPA1B MT2A XKR7 NFATC2 CCK TMC6 MMP24 SP9 SLC11A1 CDH9 ARC GSE1 SNAI2 HCN3 LINGO3 HCK SYT4 SH3RF2 GPR4 DNAJA4 EPCAM N4BP2 TRIM58 HLA-F F5 ADGRL4 HHATL H2AC4 GABRA1 MTHFD2 PLA1A SLC16A12 FOSB IGF2BP2 HLA-DPA1 EPHA1 CD93 GPC2 SLA TUBB THBS1 KCNV1 LOXL1 SOSTDC1 DDO MCUB C1QL3 TMEM176A CLCF1 DNAJB1 HYAL2 PPP1R14A CBLN4 NKIRAS2 GABRA5 RGS1 RGCC HSPA6 PCDHGA10 SERPINF1 ARX DNAH11 TMSB15B PDYN SOCS3 BMP5 TENT5C TMIE MKI67 SEPTIN4 UNC13A DCX IFI44L MX2 MS4A7 S100A13 LHX6 PTPRN TREM2 VCAM1 TMC5 TJP3 VGF RRAD ANLN ANKRD18A PCDHGB4 ANKRD34B G0S2 DNAH3 NR0B1 PCDHA2 SLC39A12 GPRIN1 TUBB3 TRIM71 ADM EMP1 SOX4 SDS FCER1G TCF7L2 POSTN DCAF4L1 AQP5 STXBP2 RUNX1 PARVG HLA-DPB1 TUBA1A STC2 LRFN2 TMEM130 PCDH11X ELOVL1 CD180 ISLR2 HAS2 STX1A GNG11 PLD1 SHISA6 PHYHIP ADAMTS9 KCNG3 SLC35D2 NPBWR1 MEF2C PCDHA4 TM4SF1 CUX2 GPR88 TRIM59 FNDC1 MT-ND3 SPI1 OLFM1 SOWAHC C11orf96 CCL2 TG CAPN3 SAMSN1 TRH TAFA4 NEFH SAMD9 FXYD3 DACT1 HCN1 CASZ1 LINGO1 CYP26A1 PALM3 PRLR TGFBI MEX3A KCNQ2 CSMD2 RPRM CACNG8 CRMP1 MBP CNTNAP3 ANGPT2 RIMBP2 GDF10 LRRC55 NUDT11 ST8SIA5 ICOSLG SCN3B PVALB TNFAIP3 GJC1 SPP1 ZNF300 C5AR1 TMEM144 NOX5 GJB1 CLEC1A KLHL14 LDAF1 RAP1GAP2 BEX5 LPAR6 RGS16 ABI3BP SERPINA3 YBX1 MYCN RAC3 GJA4 GPR26 MN1 NQO1 CDH3 SRRM4 ASXL3 ULBP1 PNOC LPAR2 COL13A1 EFNA1 CHD5 IGFBPL1 BSPRY ATF3 IGF1 TRIP10 BHMT2 ENC1 CRYM PNMA3 HTR5A SYP SYNDIG1L HSPH1 HLA-DMA COL17A1 CSRP2 CBLN3 RNASE1 MYO3B STMN2 NINJ2 EEF1A2 MOBP IRF1 HAVCR2 ADAMTS7 TMEM176B PCDHGB7 IMPG2 CASP1 IFIT1 EPHX4 DEPP1 LRRC32 RBM20 MYRF EMILIN3 ADAMTSL1 LRRC10B VAV2 RAB27B CAMK2A NTSR1 CHGA HSPB1 IL4R RPE65 KCTD16 PRCD DBNDD2 LPAR1 GRIN2B MDGA1 CARNS1 DPYSL5 ABCA4 RHOG MYH11 NGFR LDLRAP1 KCNJ6 SLC16A6 PCDHGB3 HRH3 IFI6 ADAM11 S100A11 APOL4 EDNRB PNPLA3 KLK6 NRN1 DOK6 S100A9 RTN4RL1 EVI2B SYT7 SNCB SYT2 MNDA PPP1R1B PGM2L1 ITPKA MAL2 SLC5A11 PRIMA1 CHORDC1 S1PR5 CYB5R2 AQP3 ANO2 SCN9A SOD3 MGP PAPPA2 STK32B PLEKHB1 ATAT1 MS4A6A GABRA3 NAT16 MCHR1 S100A1 DCHS1 PMP2 FERMT3 SLC6A4 SEMA3B PIK3AP1 SVOP GABRA6 MOG IFI16 BST2 IL18 CCDC184 COL6A3 SLC1A5 CREG2 MYH7 PDPN DLX2 HSPA1L SCN1B STEAP4 NPTX1 CNR1 EZH2 EGR1 NEUROD6 ADAM28 SYT5 PLP1 FAM241A TLR5 TP53INP2 PNP TMEM151B THBD H1-2 NEUROD2 CPXM1 NPAS4 C10orf90 SRPX2 THOC6 PTCHD4 CFAP65 GRIP1 EYA1 ZFP36 CH25H NR4A1 RASGRP3 FBN3 MT-ND1 CD300A XAF1 SCN2A CDK2 SCRT2 BAG3 KCNS1 HSPE1 JUP CAMK1G PACSIN1 TIMP1 SLC2A4 VANGL2 STC1 RAB3B SLC29A4 PCDHA12 CRYBB1 CERCAM HLA-DRB1 SYT13 PLEKHG2 IL1R1 ISLR ENPP2 GJC2 LAMC2 PCP4 CD74 ICAM1 GABBR2 CLSTN3 DRD2 EYA4 CXADR PXDN FABP7 GPR161 PRSS12 CHRM1 CCDC40 CCKBR HLA-DRA IGF2 PRKCG IFITM2 COL26A1 C3orf80 COL3A1 EFCAB12 EPN3 CDKN1A IGDCC4 NPTXR ERMN DRAXIN ENPP6 SPTBN2 DLX5 SDK1 VSNL1 CRYAB UNC5A PROKR2 PLPPR4 PLLP PCDHAC1 BEST1 FAT4 SOX11 TNFRSF12A C2orf80 IL1B GBP1 DNAH10 CACNG3 GPNMB HLX SLCO4A1 CHRM3 BHLHE22 SULT4A1 F2R DPYSL3 MT-ND2 GIMAP4 CD14 CDH22 PDLIM1 PTER FCGR3A IGSF3
Column: mmc2.xlsx-Table_S3-name
Caption: Supplementary data 2

Genes (1773): MTMR10 CMPK2 DGCR2 WDFY4 SLC24A2 SFTPD PTPRJ PCDHA2 ACTB FAM174B RPH3AL TRPC4 CADM2 DYDC2 LCAT UIMC1 NFE2L3 AFDN TUBB3 PRPF8 PCDH9 RPS6KA3 PRKCA LGI3 TSHZ3 CCPG1 EFTUD2 GLRX3 SOAT1 CCDC91 SGSM3 MCM4 KHDRBS2 HSD11B1 NCAN PABPC1L GRIK5 ACLY TRIM33 PUS3 EIF4E CRYGS EPN2 PCDHA5 CA12 GATA4 DLX3 GNB1L NR3C2 BRD3 MBP ZNF774 CD38 EIF3H WWC3 ADCY5 P4HA2 MANBA NRXN3 RNF40 DPP3 ANK2 PIK3CG SESN1 HTR2C UFD1 GMPS GEM PHB1 CAMTA1 AHCYL2 SAT1 NCOR2 SLCO1B3 SNX5 DAPK1 GNE SCN9A COL4A3 TLK2 POMT1 MFRP MOV10 NR1D1 UBE3C NOP14 ATP6V1A GDA RUSC2 CA5A PCDHA1 CTNNB1 TRMT2A SH3YL1 ADSL EXOC6B NANOG ARHGAP11B MBD5 PI4KA CAMK1D DSCAM CHD3 SLC39A5 FES LEP SATB2 JCAD BRCA2 ARHGEF9 EHMT1 CXXC1 RALGAPB SYT1 ELAVL3 APOC3 ASAP2 SLC7A3 MBD4 PGBD2 H3C8 ANK3 SSRP1 NCKAP1 UBR5 EIF2B5 SCN4A YWHAE NFYA CADM1 APBA2 WIZ CHRM1 TIMCC AMPD1 UPF2 DYNC1H1 PSMD12 PPFIA1 PTBP2 LEO1 MEF2C PDIA2 ANKS1B CACNA1I GRIN2A STAG3 SLC12A5 GZMM ZMYND11 TMEM98 LIAT1 ACTN4 XPO5 WWOX MYO3B CACNA1E NFIB DAPK3 FHIT SLC9A6 MAPK4 MED21 PFKFB3 MCM6 MAP7 KDM1B CAMK2A TNRC6B CNKSR2 NT5C2 TEKT3 GK5 SYPL1 LRRC30 TNFRSF10B FEZF1 L3MBTL1 ABAT CYFIP1 XPO1 THRA ADCY2 IQCC ADORA3 ARNT2 MRFAP1 MYO16 FCRL6 CTDP1 ASB14 GUCY1A2 RNF123 SCP2 NLGN4X DOCK4 ATRX MYH11 GNB2 TCF4 PAPOLG CNOT3 PIWIL4 KMT2E MYO1H RAB2A TRABD PER2 ETV3 HDAC4 SLC4A1 TMEM39B NR5A1 ADGRG1 CACNA2D3 SH2D1B BCAS1 HTR3A ZDHHC2 MTMR9 CD300LF RAB27A SULF2 TBC1D22B NCOR1 SPATA16 RNF167 S100A8 RORA CHD8 GPX1 SETBP1 USP45 FGFR2 TLR7 MBOAT7 PUM2 WDR90 KRT24 OFD1 C3 GAPVD1 EXOC6 NEXMIF ABCA10 SERTAD1 SLC38A10 ADD3 CHD2 SNX14 TBL1XR1 EPPK1 L1CAM MBD1 DIP2A KLHL25 ZNF622 NLRP7 PACS1 PTPRB HOXA1 PEAR1 MYO9B RAB13 RANBP9 CSMD3 STYK1 VIPR2 DPYD JMJD1C EN2 DOCK1 CTCF DLGAP2 UNC79 CHD7 UTP14C DENND5A COPS2 EXOC2 CYP2A13 SNX13 TMLHE MEIS2 CPA2 AVPR1B CNOT4 CDX2 MYO5A SP110 NIPBL SMAD4 GRM5 GSTP1 ILF2 NUCB2 BCKDK ZNF384 UPP1 FLNC PCDH11X PANK2 CACNA1C ADAM10 GRIN2B WT1 UPF3B STK39 DHCR7 CADPS MEMO1 SLC6A8 EXOC5 PKDREJ GPC6 CPPED1 PDCD6 CLEC2B KMT2A ASTN2 MAP3K20 OAF KCNH7 GPR37 PEX5L RPL10 SIN3A MGAT4B HMGB1 ITGAM RNF38 CHRNA3 EMC4 GSTM1 LIN7B SEC13 CACNA1G DISC1 PRKD2 RHBDL3 TOP3B SCUBE1 NDUFA5 SEZ6L2 USP18 CHRNA2 ATP13A4 MYCBP2 NOTCH3 SYNGAP1 GRPR PLXNB1 NUFIP2 ZSCAN25 S100A16 ASMT SYNCRIP OR2T10 PKD1 POMGNT1 ZBTB20 MDGA2 CDCP2 KANSL1 OLA1 EFR3A DNAH1 KRT71 ZMYND15 RAB39B IL2RB TPK1 NKIRAS2 SRCAP OXT CSTF2T BID ITPR1 OXCT1 NTF4 SPON2 CABIN1 REST TSPAN12 ADGRV1 GTF2I VIP CDH2 UBAP2 KDM5C CUL3 PCDHA3 CTNNA3 JPH3 KLHL14 ATP11C PPP6R2 DENND4A SLCO1B1 COL28A1 AMPH SLFN5 ZBTB2 ARFGAP2 GRID2IP NOS2 BSN HIVEP3 METTL22 SMG6 CACNA1B DYNC1LI2 ATP10A PRKCB GSC2 STAT4 KCNV1 KRT81 GCNT2 HLA-DRB4 CHD1 C4B TNRC6A ST8SIA2 ZNF292 INTS1 FAT1 GSG1L LRRTM4 AGMO PIWIL3 ZNF385B KDM4B DDX3X ZBTB48 KIRREL3 NHS ECM1 SEZ6 FANCA TERB2 ZGPAT CYP4F3 DAPP1 NDRG4 KDM4C ZNF713 MTOR COCH NTNG1 NTRK3 KRT7 KDM3B SNAP25 EBF3 CAPN12 POLR1C GLUD1 NUDCD2 SERPIND1 FGF12 CELF5 NPHP4 TAOK1 VOPP1 RDX DLG4 SF3B1 PRRT2 ESR2 TSLIG3C ITGB3 SLC22A9 GRIK2 GALNT13 AKR1C3 DPYSL2 SLC29A4 ONECUT1 UBN1 DXO TRIP12 TRPM6 CLIC1 SHISA9 HECW2 IGFBP7 ADNP2 TSPOAP1 TUBG1 TBL2 CAMK2B LRRK1 EIF3G USP3 LRRN3 SLC13A1 CD276 FRK SBF1 LINGO2 GHRL ACADSB EGR3 IQGAP3 FOXG1 TGM7 PTEN ZFYVE26 MAPK3 CLDN5 PKHD1 RTL10 GABRG1 SRRM2 GAD1 TANGO2 LRRC1 PDCD1 DMD ACER2 SDF2L1 RAC1 SLC25A12 MAP3K6 KIF5A RGS12 P2RX7 NUP188 SETD2 LRP1 IKZF1 DNMBP PRUNE2 BAP1 ZDHHC8 ZZEF1 RHOXF1 CNTN3 NELL1 PTPRD ATP6V0A2 SYTL4 S100A10 CLASP1 AFF2 KIF1A BAIAP2 MLANA PPDPF ETFB HCN2 KCNJ10 ZNF462 OSBPL6 ANTXR1 CCDC6 GCOM1 AGAP2 STAT5A ASXL3 COL6A3 PPP2R1B GPR85 TBC1D5 IL1RAPL1 DLX2 SH3RF3 TUBA1A SLC16A1 NRCAM TATDN2 ACHE C22orf39 ZNF235 TBX1 STUB1 TSLIG3B HOMER1 SPARCL1 KLHL36 RPS15A TSC1 ATP1A4 CDC45 MYO5C GADD45B SLC39A11 NEFM LAMC3 ARVCF DMRT2 LRATD1 FAT4 ASIC2 ARRDC4 PTGS2 SLC22A7 FABP5 NIPA1 PRKCG TBCK DENR PPP1R3F P2RX5 PRKD1 RPL35 NDUFB2 RIT2 SLC9A9 HSPBP1 SAMSN1 ENG VTN GPN3 GPLD1 TGM1 TRPM2 KIF6 YEATS2 ETV1 SLC9A5 AP1G1 NTNG2 SETX KAT2B SCFD2 PDE1C CD99L2 NCOA6 AGBL1 PLCB1 ZNF787 MED15 NLGN3 SERPINE1 PRKX KCNK7 HAPLN4 SYNE1 CNTNAP3 EXOC3 NFIA APBB1 TRIM35 MRPL40 TPO GPR35 HIVEP2 DPP10 KANK1 FASN NTN1 ERGIC3 PLCXD3 IGSF9B ID3 PSME4 PHF3 VAV2 KCNS1 ATAD5 TBR1 ITGA4 CUX2 NHERF2 UBN2 DPP4 IL1RAPL2 STX1A NUAK1 EEF1A2 SPG11 PRLH TERF2 RYR3 KCNS3 SLC5A5 USP9X TICRR PAX5 RAB11FIP5 DIXDC1 DYDC1 ERBB4 FAN1 PHF21A EVL ZNF469 DVL3 RPS6KA2 LAMA1 PDXDC1 MED4 ZFP36 TSC2 DMWD LAMA2 MDC1 SETD1A AUTS2 BBS4 FLOT2 CAPRIN1 RNF25 GOLGA8G MATK SCNN1G NPAS2 LPCAT4 ABCC10 AGAP1 NTRK2 FOXP1 ABCA6 OXR1 CNGB3 KLF13 CNTNAP2 ESRRB PLCD4 TGM3 CIMAP1D LIMK1 CCDC63 CC2D1A FGA CDH12 PCDHA13 TMC4 APOE DPYSL3 PAN2 ERMN MRAP2 PTPN9 GNAI1 DTNA ABCC1 MYO15A PCDH17 RYR2 SOX5 ZNF626 TSNAX SLC6A7 PLD5 SEPHS2 SHANK2 HSD17B2 BRSK2 ZNF440 GMPPB PDE4A IQUB COL11A1 SUOX CHRM2 HGF MAP2K2 PLXNA3 CDH10 LEMD3 RORB SLC25A27 GABRA2 NPTX2 AMT CARD10 EBF2 FOXK2 ADA ZNF76 NR4A2 KIR3DL3 PRDM4 HNRNPH2 NUP133 FBN1 SMC6 SETD1B MAST3 HLA-DPB1 LCP2 BTRC SLC6A3 CHRNB3 NIPA2 TRAPPC9 EMSY CHML HUWE1 CPNE2 HLA-G PPP2R5D MED12 WNT1 KLHL41 RASSF5 MEPCE FBXO24 PMPCA PLAUR IL1B LGALS1 NR2F2 GTPBP4 PRPF6 CR1 BTAF1 MAOB MSANTD2 NIBAN2 DDC GPC4 POU6F2 GRIK4 CEP41 KAT2A SMURF1 EVPL DAGLA PTK2B RPRD1A KCNB1 SETDB2 TRRAP SYN1 PPP1R13B ACE PANX2 CHRM5 NACC1 AGO4 FGF2 PHYHIP NRIP1 SLC6A4 ELAVL2 DRD3 CDH9 HRAS ANO3 MVK CLCN4 HDAC9 ERN2 PHRF1 CYLC2 ADSS2 MMEL1 PDGFRA SET DMXL2 COLEC12 ZNF18 GABRA4 EP400 CEP152 AVPR1A PXDN GNPTAB NRXN1 TM9SF4 COBL CHRFAM7A GREM1 APBA1 NOS1AP IGSF1 DNMT3A ST7 SLC38A7 CDON AGO1 KCNH8 SLC27A4 ZNF559 DCUN1D3 ABCA7 SSBP1 PCLO PCDHA10 TJP1 TAOK2 GNPTG VIL1 PPP1R1B SLC35B1 SCYL1 ERCC6 MYO1D STXBP1 CADPS2 DMAP1 KDM6B LRMDA UTP6 KCNQ3 YWHAG SLC35H1 GFRA2 GIT2 CDH17 FAF2 UNC13B IL1R2 SCAPER DENND10 KAT6A YTHDC2 RYR1 DYRK1A GAD2 MAP2K1 GNB4 IQSEC2 WNK3 KLHL17 CCDC88C HTR3C LMX1B SYT17 SETDB1 BICDL1 CARHSP1 PUM1 CACNA1D CDK5R1 ARHGEF10 ICA1 TRPV5 OTUD7A GRK3 PLEKHA3 KBTBD13 IKZF2 ZWILCH XRN1 GRID1 AQR OTX1 ALOX12 GFAP DOCK8 HERC6 CNTNAP5 CHERP MATN1 SYAP1 CDC42BPB ARRB1 PLEC FLRT3 SND1 PRKG1 MICAL3 IFNG NLGN4Y PCDHA4 NF1 PPM1D TBC1D31 HMGN1 RNF213 RELN HMG20B YLPM1 EDC3 MYBBP1A DNER SYN2 AKAP9 PTK7 HILPDA LRBA TRPM7 PCDHA11 AHRR PPARD KIAA1217 ABCB11 MIB1 OR2M2 FAM8A1 PATJ THSD4 EXT1 SLC16A3 ANKRD13B KRT75 SNRPN PCDHA9 QTRT2 PCDH10 RPP25 AEN MADD SNTG2 CNTN5 NEFL MSR1 MYH10 AIM2 FAM47A ARHGAP11A ALS2 SLC16A9 MYO1E TECTA OR1C1 PTPN11 AGRN PEX7 ADAR EPHB2 WDR1 PCDHA7 CDK8 CACNA1H LAMB3 UGGT2 GPD2 LIFR CIB2 EPRS1 POGZ CRIP3 TRAF7 SCN1A TRPM1 NEO1 LTK CHAMP1 PCNX3 UBE3A GRID2 BLMH USP8 TSSK2 RANBP3L NRP2 CTSD SMARCA4 POLA2 GRIA1 PYHIN1 PAK6 SLC20A1 CELSR1 ACAD10 CHKB SEC61A1 KLHL22 POT1 CACNA2D1 CHST2 GABRB1 BCLAF1 HLA-DRB1 KLHL6 FN1 LILRB2 SV2B ATP1A3 RSL24D1 NTF3 GLIS1 ADCY6 CNTN6 ASPSCR1 FBXO11 CHRNA7 NCKAP5 SLC25A39 KRR1 BRSK1 EPC2 TMEM115 C15orf62 ADK MKX CREBBP TM4SF19 ACACA CEP135 TNPO3 DNAH3 CLTCL1 SLC9C1 CHD6 OPLAH NBEA DUSP15 NPBWR2 PRKDC WAC NR2F1 ACOX3 MTUS1 MYH14 DNAJC10 GSTT1 MAP4K1 KCND2 NTRK1 SCG5 SLC24A1 LRFN2 DLX1 PCDH7 KIAA1586 NSMCE3 ABL1 STXBP5 MEGF11 OXTR MACROD2 PIKFYVE LZTR1 PCDHB16 MMAB HIRA THBS1 AGO3 ITGA2B VDR DTX1 ADORA2A DIP2B RAC3 VSIG4 SON DRD4 TET2 PCDH8 RIMS3 KIF13B MAGEL2 CD151 KDM6A PCDHAC1 ZNF423 ZNF804A NSD1 SRMS TXNDC5 CROCC MED12L PGP OSMR PREX1 FBXO33 GRIK3 DNAH17 ANXA2 TXLNG PER1 MBD6 DNAH5 SLC7A5 NAALADL2 FOXP2 SASH1 RNF135 RASSF4 JARID2 MCM7 ERG PBX1 RC3H1 DGCR6 KIDINS220 BCL2 SOAT2 MTHFR CTNND2 RAD51 SLC25A1 MXRA5 TBX4 CPS1 BAZ2B DST RUNX2 TMEM52 ZNF517 PBX4 KATNAL2 MYH9 DOCK5 RPS15 MXD4 FEZF2 HECTD4 LMO3 TRIO ADGRG2 RPS6KA1 FOXS1 SLC30A5 VAMP2 CYP11B1 PDK2 SCN8A KCNQ2 SYTL3 CDH8 EFCAB5 TXNRD2 SLC34A1 PCDHA6 PAX6 SCAF1 RAB11FIP4 BTN2A1 CPZ USH2A INTS6 ALDH1A3 ZC3H4 CNTN4 GGNBP2 SLC38A8 RORC CYP27B1 FGF22 RAPGEF2 DYSF USP7 BLK FBH1 RPS27L CCL5 RTN4RL1 SORCS1 KRT26 SMARCC2 PIK3R2 H2BC11 CNR1 IMMP2L ACTR5 GPS1 NOC2L CCNB3 RANBP17 MET ABCA13 CA6 SDC3 MAPK8 RTN2 FAM81A FZR1 GSE1 SORBS3 TENM1 ARHGEF7 ZNF681 EP300 USP9Y TUBGCP5 TTN SHOX DLG2 BAZ1B SLC6A13 TTLL3 ZNF827 ABCC5 NAV2 ZNF318 RAI1 LHFPL3 BEND3 ROBO2 TAF6 HMGA2 SLC35A1 SEMA4D UBE2L3 TMEM132B CIC CCIN SLC6A12 WNT9B TCTN2 PTK6 PTPRT PSMB4 DCAF4 GRM7 PCOLCE POLR2A COL5A2 SEMA5A SGCZ LTBP3 ITGB1 RANBP1 ADCY3 KATNAL1 MAOA SQOR DIAPH3 SLC6A1 VPS8 NAGPA PRICKLE1 OGDH DLGAP1 ATP6V0A1 MAP2K6 DUSP3 ANXA1 VPS13B SCN2A CDKL5 SLC4A10 C9 GJB6 DLL1 CHMP1A TENT2 MUC12 PCDHA12 CECR2 NCAM1 CCDC7 UBE2H LRFN5 GABRA5 ALDH6A1 SETD5 ABTB3 ELP4 ATP2B2 NLGN1 RBFOX1 OPHN1 CCDC22 MEF2D CP ATP1A1 HTR1B CELF6 OR2M4 KBTBD4 COMT NFKB1 INTS2 SRBD1 CSMD1 PSD3 CLP1 DRD1 RAN DYNC2H1 GALNT14 DUOX1 PLA2G7 GRIP1 SAE1 HNRNPU LLGL2 GPRASP2 CCSER1 NINL IRF2BPL USP47 ARID1B OMG MRTFB PCM1 VPS13C EMILIN3 SLC35A3 HLA-A ATP8B2 S100A11 KIF5C MECP2 MCPH1 KCNJ15 BPNT1 ZNF689 GOLM2 EPB41L1 DLX6 GPSM1 GALNT8 LAMC1 PCDH19 C2CD5 MARK1 ASH1L MAP2 MNT SDC2 GIGYF2 METTL26 SPP2 UNC13A CPSF3 GZMB KMT2C JAKMIP1 ARX BIRC6 MUC4 TCF7L2 UPF1 SACS CARD11 MINK1 PFKFB1 POMC CACNA1F SYNJ1 OR52M1 LIPG FLNA KCNA4 XYLT1 CSNK1E XIRP1 KDM5B CASZ1 RPS24 ENTREP2 CUX1 SPEF2 NUDCD1 CORO6 DNA2 RICTOR MAPK8IP3 UNC80 ASTN1 VASH1 EEF2 TPH1 MYOF MBD3 CNTNAP4 RALA SMC3 OR2M3 GABRG3 ZC3H11A CDH6 DIP2C KRT34 RARA PRR14 CDC42BPA OR2W3 PRKN PLXNA4 GNAS BRD4 TBL1X FBRS CCL2 CGNL1 EPHX1 CDH13 DLGAP3 PIR TRO PAX3 TSPAN17 GIGYF1 DRD2 GAS2 LRRC4 CLN8 SAMD11 BEST3 DEAF1 TANC2 PCDH11Y FMR1 KLF16 DPH1 PNPLA7 LZTS2 PTGER4 CSDE1 OR4N4 DBH GNAO1 TRPC6 SRD5A3 OCA2 PCDH15 CCT4 RBM27 ADAP1 PIK3CA WNT2 SHANK3 ADNP DNAH10 UQCRC2 AGTR2 GLI3 KIF24 TRAPPC14 CTNNA2 CD163L1 HLA-B UCHL1 KRT16 GPR155 PITX1 KIAA0753 SLC22A15 ESS2 SPEN BST1 SPAST PSMD3 KCNMA1 CTTNBP2 ZNF710 DLG1 QRICH1 CHRM3 NUDCD3 PRCP RIPK1 RAB43 PARN NOS1 DMPK DDX53 RAPGEF4 TDO2 CCNG1 MED13 TALDO1 PAH PRPF39 SCYL2 CPA1 ZMYM4 CA3 DIPK2A PRICKLE2 MYO18A CENATAC SLC5A12 MFGE8 SPART BCL11A PERP SUPT16H AEBP1 MYT1L REEP3 SUGT1 PHF2 MYH4 VSX2 LILRA2 IL6 RGS7 PRODH TRIM32 MYOCD GRIN1 CELF4 EDA ERBIN TLK1 RAD21L1 PTPRM UBE2N LAMB1 ITSN1 DSG2 MED13L STMN4 RLIM UNC5D GALNT18 GABRG2 UBE2O DGCR8 KCNT2 USP15 NXPH1 PC SLC25A37 LIPH RILPL2 CDH22 MAU2 GABBR2 NEGR1 PTCHD1 SH3TC2 CX3CR1 HYDIN ZNF548 PPL PRKAR1B SLC7A7 KCND3 CUL7 RUNDC1 DIAPH1 DAB2IP RSKR PTPRG ANKRD11 ABI3BP AP3B2 ZFYVE19 APOB INPP1 LRP2 PCDHA8 KMT5B TAF1C SRGAP3 DAB1 EXOC4 ODAD4 KCTD13 AGBL4 CHRND TCF20 ARHGAP5 RNF216 ABR NRXN2 DPP6 PBX2 ASPM CDK14 HOXD1 MAP6D1 HS3ST5 SIK1 NAA15 ALDH5A1 MPDZ AR CEP290 SHANK1 STAT2 CDH11 SRSF11 SPTB SOD1 RERE PON1 BDNF C2CD3 CNST SPAG17 PTPRC CPEB4 QSOX2 TTBK1 KCNN3 PBX3 LMO2 PDGFRB MEGF10 CHD5 PAFAH1B2 AASS SNAP29 SIGLEC1 VCP TEAD1 SLX4 LPIN1 SMO USP51 PLN ZFR2 PKNOX2 FBXO40 GPHN ADRB2 DHRS9 TSPAN4 MFSD6 MTF1 PTCH1 NLGN2 TRIM69 ELOVL2 KLHDC10 RFX3 ERI1 GABRR2 PARD3B CASK SPICE1 HDLBP ZNF74 GRIA2 ENDOG SRPRA CAMK4 SLC1A1 AHDC1 MAST4 HSPA1A SLITRK5 MAPK13 MAPK1 WDR35 FMN1 PDE1B WDFY3 ARHGAP32 TRIP4 PAK2 STX1B TFAP4 CACNB2 SLC7A2 GABRB3 OSGIN1 BRAF DIS3 PHIP UBR2 GLRA2 LRP5 GLO1 HTR2A VPS25 KIF14 IL23A PCDHAC2 AHI1 SRSF3 HERC2 CA10 TSPAN7 BBS5 EXT2 ARID2 CIBAR2 KCNC1 APH1A TRPV4 ZBTB16 OR4M2 RIPK2 TRIM23 RIMS1 AZGP1 PWP1 USP34 CMIP PRDM9 IL17RA ATIC LDB3 DAAM1 PZP CPT2 ANGPTL4 PTPN7
Column: mmc2.xlsx-Table_S3-gene_name
Caption: Supplementary data 2

Paper: PMC8280514 (part 1 of 2)
